Paper: PMC10110604
Source: Rummagene, which extracts columns of genes from supplementary tables. Genes are given as human symbols even where the study used another organism, and not in the table's order.

Column: 41598_2023_33602_MOESM1_ESM.xlsx-Table_S1-Genelist
Caption: peripheral blood, in which 132 genes were upregulated and 80 genes were downregulated (Table **S1**)  Supplementary Information
Genes (132): ABCC5, ABCG1, ACAA2, ACVR2A, ADGRG1, ADH5, AGK, AGPAT5, AHSA1, AIFM1, AIMP2, AKAP1, AKR7A2, ALKBH7, ASF1A, ATP5F1A, ATP5MC1, ATXN7L3B, BCL11A, BHLHE40, BLCAP, C6orf136, CBLL1, CBX5, CCDC146, CDK17, CERS6, CHI3L1, COQ10A, CS, CTCF, CUTA, CYP20A1, DDX21, DNAJA3, DSTN, EBF1, EBP, EEPD1, EIF1AX, EIF2B4, EIF3K, EIF3M, ESD, FAABTP, FAM220A, FAM78A, FARS2, FASTKD1, FDX1, FH, FOXN3, GATA2, GCSAM, GRSF1, GTPBP8, HEATR5B, HIGD2A, HVCN1, IDH3B, IL18BP, IMP3, IMPDH2, ING3, ISOC1, ITM2A, JARID2, KLF13, LPAR5, LRPPRC, LRRC8D, LYRM7, MAF, MCCC1, METAP1, MID1IP1, MPEG1, MRPL16, MRPL34, MRPL39, MRPL48, MRPS10, MRPS18B, MRPS25, MRPS30, MTIF2, MTSS1, MYC, NCALD, NDUFB5, NMRAL1, NOP58, OSGEPL1, OXNAD1, P2RY14, PCMTD2, PDE7A, PDHB, PDP1, PECAM1, PHB1, PMPCB, POLR2B, POLR3K, PTDSS1, PTER, PTPN4, RASSF4, REV1, RNF125, RPGR, RPP25L, SDHA, SH3KBP1, SLC25A3, SLC26A2, SLC41A1, SNRPC, SYNE1, TGIF1, TIMM21, TMEM116, TMEM203, TOB1, TOMM22, TSPAN13, TTYH2, UPRT, WWOX, ZBTB40, ZCCHC2, ZHX2

Column: 41598_2023_33602_MOESM1_ESM.xlsx-Table_S2-Genelist
Caption: peripheral blood, in which 132 genes were upregulated and 80 genes were downregulated (Table **S1**)  Supplementary Information
Genes (80): ACVR1B, AGTRAP, AIG1, AP3S1, AQP9, ARG1, ARID5A, ARL4A, ARL8A, ASAP1, ASPH, ATP13A3, AVL9, BBLN, BCL2A1, BLTP3B, CARD19, CASP4, CD44, CHD7, CSNK1D, CST7, CYP1B1, DOCK4, EIF4G3, FAM110B, GADD45B, GALNT2, GLT1D1, GNB2, GRB10, GRK6, HBD, ICA1, IER3, IL1RAP, IL4R, ITGB5, ITPRIP, JAK3, JUNB, KCNJ15, KLHL8, METTL22, NECTIN2, NEO1, PAG1, PGS1, PHC2, PKNOX1, PLSCR1, PPBP, PPP1CB, PXK, RAB13, RAB20, RAB31, RALB, RBMS1, RSBN1, SAMD8, SERINC2, SIRPA, SLC25A28, SLC25A37, SLC6A6, SNX4, SOS2, STOM, SUB1, TBC1D15, TGM2, TNIP1, TRABD, TWF1, UBALD2, UPP1, VCAN, WBP4, ZYX

Column: 41598_2023_33602_MOESM1_ESM.xlsx-Table_S7-Unnamed_0; 41598_2023_33602_MOESM1_ESM.xlsx-Table_S7-gene
Caption: peripheral blood, in which 132 genes were upregulated and 80 genes were downregulated (Table **S1**)  Supplementary Information
Genes (14): ADGRG1, BCL2A1, BLCAP, CD44, ING3, KCNJ15, LRRC8D, PTER, RASSF4, SOS2, SYNE1, TGIF1, TTYH2, UBALD2
